Paper: PMC6082907
Source: Rummagene, which extracts columns of genes from supplementary tables. Genes are given as human symbols even where the study used another organism, and not in the table's order.

Column: 41422_2018_66_MOESM12_ESM.xlsx-Sheet1-Table_S4_Hormone_genes_in_each_cell_subtype
Caption: many as 102 polypeptide hormone genes were detected (Fig. 6 and Supplementary information, Table **S4**)  Supplementary information, Table S4
Genes (101): ACTN1 ACTN4 ADIPOQ ADM ADM2 AGT AMH ANG ANGPT1 ANGPT2 ANGPT4 ANGPTL1 ANGPTL2 ANGPTL3 ANGPTL4 ANGPTL5 ANGPTL6 ANGPTL7 APLN BDNF CALCB CCK CCN2 CGA CGB1 CGB2 CGB5 CGB7 CGB8 CORT CRH CSH1 CSH2 CSHL1 EDN1 EDN3 EPO FST FSTL1 FSTL3 FSTL4 GAL GAST GCG GH1 GH2 GIP GNRH1 GNRH2 IGF1 IGF2 INHA INHBA INHBE INSIG1 INSIG2 INSL3 INSL4 INSL6 KISS1 LEP LHB NMU NPPA NPPB NPPC NTS OXT PAPPA PAPPA2 PGF PNOC POMC PPY PRL PSG1 PSG11 PSG2 PSG3 PSG4 PSG5 PSG6 PSG7 PSG8 PSG9 PTHLH REN RETN RLN1 RLN2 RLN3 SCT SST STC1 STC2 TAC1 TAC3 UCN UCN2 UTS2 VIP

Column: 41422_2018_66_MOESM1_ESM.xlsx-choromatin_modification_genes-Table_S3_Chromatin_modification-related_genes_in_each_cell_subtype
Caption: also exhibited apparent cell subtype-specific expression patterns (Fig. 5c, d and Supplementary information, Table **S3**)  Supplementary information, Table S3
Genes (136): ASH1L ATM ATR AURKB BAZ1B BUB1 CARM1 CDYL CHUK CLOCK CREBBP DAPK3 DOT1L DTX3L DUSP1 EHMT1 EHMT2 ELP3 EP300 EYA1 EYA2 EYA3 EZH1 EZH2 GSK3B GTF3C4 HASPIN HAT1 HDAC1 HDAC10 HDAC11 HDAC2 HDAC3 HDAC4 HDAC5 HDAC6 HDAC7 HDAC8 HDAC9 HUWE1 JAK2 JMJD6 KAT2A KAT2B KAT5 KAT6A KAT6B KAT7 KAT8 KDM1A KDM1B KDM2A KDM2B KDM3A KDM3B KDM4A KDM4B KDM4C KDM4D KDM5A KDM5B KDM5C KDM5D KDM6A KDM6B KDM7A KDM8 KMT2A KMT2C KMT2E KMT5A KMT5B KMT5C LIMK2 MAP3K8 MASTL NAT10 NCOA1 NCOA3 NEK6 NEK9 NSD1 NSD2 NSD3 OGA PAK2 PHF8 PKN1 PPM1D PPP1CC PPP2CA PPP2CB PPP4C PPP5C PRDM2 PRDM9 PRKCB PRKCD PRKDC PRMT1 PRMT2 PRMT5 PRMT6 PRMT7 PRMT8 RAG1 RBX1 RING1 RIOX1 RNF168 RNF2 RNF20 RNF40 RNF8 RPS6KA4 RPS6KA5 SETD1A SETD1B SETD2 SETD7 SETDB1 SETDB2 SETMAR SIRT1 SIRT2 SIRT3 SIRT6 SMYD2 SMYD3 STK10 STK4 SUV39H1 SUV39H2 TLK1 UBR2 UHRF1

Column: 41422_2018_66_MOESM10_ESM.xlsx-Marker_Genes_Table-Table_S1_Marker_genes_for_each_newly_defined_cell_subtype
Caption: differentially expressed genes for each subtype of cells are listed in Supplementary information, Table **S1**  Supplementary information, Table S1
Genes (1338): A2M ABAT ABCB1 ABCC3 ABHD2 ABHD5 ABI3 ABI3BP ABR ABTB2 ACER3 ACHE ACKR1 ACP5 ACSL1 ACSS1 ACTA2 ACVR2A ADA2 ADAM12 ADAM33 ADAMTS12 ADAMTS5 ADAMTS7 ADAMTS9 ADD2 ADGRG1 ADGRG6 ADGRL3 ADHFE1 ADORA2B ADORA3 ADRB1 ADRB3 AEBP1 AGAP3 AGPAT5 AGR2 AHR AHSP AKAP12 AKAP19 ALAS2 ALCAM ALDH1A1 ALDH1A2 ALDH1A3 ALOX12 ALOX5 ALOX5AP ALPL ALPP ANG ANGPT2 ANGPTL1 ANGPTL2 ANK1 ANKH ANKRD33 ANKRD7 ANO1 ANPEP ANTXR1 AOAH AOC1 AOX1 AP1S2 AP1S3 APCDD1 APELA APOA2 APOBEC3C APOC1 APOC3 APOD APOM AQP1 AQP11 AQP3 AQP9 ARAP1 ARG2 ARHGAP25 ARHGAP26 ARHGAP30 ARHGAP4 ARHGAP9 ARHGEF10L ARHGEF37 ARHGEF6 ARMS2 ARRB2 ARRDC2 ARSJ ART3 ASGR1 ATF5 ATG9B ATP13A3 ATP1B1 ATP1B2 ATP2B3 ATP2C2 ATP8B4 AVPR1A AXL B3GNT5 BAMBI BATF BCL11A BCL2A1 BCORL1 BDH2 BDKRB2 BEX1 BHLHE41 BICC1 BID BIN1 BIRC7 BMP2K BMP4 BMP5 BOD1L2 BRAF BTBD16 BTG3 BTK C10orf90 C11orf21 C1QC C1QTNF7 C1R C1S C1orf162 C1orf54 C2 C3 C3AR1 C4BPB C5AR1 C5orf46 C5orf58 C8G CA10 CABLES1 CACNA2D3 CADM3 CALHM6 CALML4 CAMK1 CASP1 CBX6 CCDC184 CCDC28B CCDC34 CCDC68 CCDC81 CCK CCL14 CCL18 CCL2 CCL21 CCL3 CCL4 CCL7 CCN2 CCND1 CCND2 CCR5 CCR7 CCRL2 CCSAP CD109 CD14 CD163 CD163L1 CD180 CD200 CD200R1 CD248 CD28 CD300A CD300LB CD300LF CD320 CD33 CD36 CD37 CD4 CD44 CD48 CD52 CD53 CD58 CD5L CD74 CD81 CD83 CD84 CD86 CD93 CDA CDC42EP2 CDH11 CDH13 CDH3 CDKL1 CELF2 CEMIP2 CERK CES1 CETN1 CFAP263 CFI CGB1 CGB2 CGB3 CGB5 CGB7 CGB8 CHAC2 CHCT1 CHI3L1 CHN1 CHST11 CISH CKMT1A CLCN3 CLCN7 CLDN10 CLDN9 CLEC12A CLEC2B CLEC3B CLEC5A CLEC7A CLGN CLIP4 CMKLR1 CMTM2 CMYA5 CNGA1 CNN1 CNRIP1 CNTFR CNTN6 CNTNAP2 COBLL1 COL14A1 COL15A1 COL16A1 COL17A1 COL18A1 COL1A1 COL1A2 COL3A1 COL5A1 COL5A2 COL6A1 COL6A2 COL6A3 COL8A2 COLEC11 COLEC12 COLQ COPZ2 CORO1A COX7A1 CPXM1 CPXM2 CR1L CRABP2 CREB3L1 CREG1 CRH CRISP2 CRISPLD1 CROT CRYAB CRYBB1 CRYBG2 CRYM CSF1 CSF3R CSGALNACT1 CSH2 CSHL1 CSK CTHRC1 CTSE CTSK CTSZ CXCL10 CXCL12 CXCL14 CXCL16 CXCL2 CXCL3 CXCL8 CXCR4 CYBB CYP1B1 CYP26A1 CYP27A1 CYP2J2 CYP2W1 CYP4B1 CYSLTR1 CYSTM1 CYTH4 DAB2 DACT2 DBN1 DDAH1 DDIT3 DEGS2 DENND3 DENND4B DEPDC1B DEPP1 DERL3 DES DHRS9 DIO3 DIPK2A DKK1 DLC1 DLK1 DMC1 DMTN DMXL2 DNASE1L3 DNM1 DOCK10 DOCK2 DOCK4 DOK2 DOK3 DPEP2 DPYD DUSP2 DUSP9 DYNC2LI1 DYNLRB2 DYRK3 DYSF EBF1 EBPL ECRG4 EDNRA EEPD1 EFEMP1 EFEMP2 EFNA5 EGFL6 EGFL7 EGFLAM EGR2 EHBP1L1 EHD2 ELF5 ELN EMP1 EMX2 ENDOU ENPP1 ENPP2 EPB41 EPB41L2 EPB42 EPHA3 EPHB4 EPS8 EPS8L1 ERICH2 ERMAP ERV3-1 ERVFRD-1 ERVV-1 ESPN ESRRG EVA1C EVI2A EVI2B EXPH5 EXTL1 F10 F13A1 F3 F5 FABP1 FABP3 FABP4 FAIM2 FAM13A FAM171B FAM184A FAM20A FAM20C FAM25A FAM3B FAM43B FAR2 FARP1 FAXDC2 FBLN2 FBLN5 FBP1 FBXO17 FCGBP FCGR1A FCGR2A FCGR2B FCGR3A FCGR3B FECH FERMT3 FEZ1 FGD2 FGF13 FGF7 FGFBP1 FGL1 FGL2 FGR FHDC1 FIBIN FILIP1 FILIP1L FKBP11 FKBP5 FLI1 FMNL1 FMOD FOLR2 FOXF1 FPR1 FPR3 FRAS1 FREM1 FRMD6 FRZB FXYD1 FXYD6 FYN G0S2 GABARAPL1 GABRE GADD45G GAL3ST4 GALNT14 GAS6 GASK1B GATA1 GATA4 GATA5 GATA6 GATM GBP5 GCHFR GDA GDF11 GDF15 GFI1B GFPT2 GGT5 GGTA1 GH2 GHR GIMAP1 GIMAP4 GIMAP6 GJA1 GK GKN1 GLB1L GLB1L2 GLDN GLIPR2 GLT8D2 GNA15 GNB4 GNG11 GNG2 GNG7 GNGT1 GNLY GOLT1A GP6 GPC3 GPM6B GPR183 GPR34 GPR65 GPR84 GPR85 GPR87 GPRC5A GPRC5C GPSM3 GPX7 GRAMD1C GREM2 GRIN2C GSAP GSTA3 GSTM2 GTPBP4 GUCA2A GUCY1A1 GULP1 GYPB GYPE H2AC1 HAAO HAMP HAND2 HAVCR2 HBA1 HBA2 HBB HBE1 HBEGF HBG1 HBG2 HBM HBQ1 HCK HCST HEMGN HEXB HFE HGF HHEX HK3 HLA-DMA HLA-DMB HLA-DOA HLA-DPA1 HLA-DPB1 HLA-DQA1 HLA-DQB1 HLA-DRB1 HLA-DRB5 HLA-F HLF HLX HMGB4 HMGN5 HOMER3 HOPX HOXA10 HPGDS HPSE HSD17B14 HSD17B2 HSD3B7 HSF4 HSPA4L HSPB2 HSPB6 HSPB8 HTRA3 ICA1 ICAM1 ICAM4 IER3 IFI16 IFI44 IFI44L IFITM10 IFITM2 IGDCC4 IGF1 IGFBP2 IGFBP4 IGFBP5 IGFBP6 IGFBP7 IGSF23 IGSF5 IGSF6 IKZF1 IL10 IL11RA IL15 IL18 IL1B IL1RN IL2RG IL40 IL4I1 IL6R IL7R INAFM2 INHA INHBA INKA1 INPP5D INSL4 IRAK1 IRF5 ISL1 ISLR ITGAL ITGAM ITGAX ITGB2 ITGB7 ITGB8 ITGBL1 ITM2A JAM2 JAZF1 KANK1 KANK2 KCNA5 KCNAB2 KCNE3 KCNF1 KCNJ15 KCNJ2 KCNK6 KCNMA1 KCNN4 KCNQ1 KEL KHDC1L KIAA0040 KIF2A KIRREL1 KISS1 KLF1 KLF2 KLHDC7B KLHL31 KLHL6 KLK8 KMO KRT23 KRT27 KRT80 KYNU LACTB LAIR1 LAMA2 LAMA3 LAMB2 LAMC3 LARGE2 LAT2 LAYN LCE1A LCN2 LCP2 LDB2 LDHC LDOC1 LEMD1 LFNG LGALS13 LGALS14 LGALS16 LGALS9 LGR4 LGR5 LHB LHFPL2 LHX4 LILRA2 LILRA6 LILRB1 LILRB2 LILRB3 LILRB4 LILRB5 LIMCH1 LIPA LMCD1 LMO7 LMOD1 LNPEP LOX LOXL3 LPAR1 LPAR5 LPAR6 LPL LPXN LRATD1 LRIG3 LRMDA LRP2 LRRC25 LRRC39 LRRC4 LRRC71 LRRN3 LSP1 LST1 LTA4H LTBP4 LTC4S LY6D LY6G6C LY86 LY96 LYPD3 LYPD5 LYSMD2 LYVE1 MACROH2A1 MAEL MAF MAFB MAGEH1 MAN1A1 MAN1C1 MAN2B1 MAOB MAP1A MAP1B MAP3K1 MAP7D2 MARCKSL1 MARCO MASP1 MATK MATN2 MBNL3 MBOAT1 MBP MCC MCEMP1 MCFD2 MDFIC MDK ME2 MED12L MEDAG MEF2C MEIS1 MEP1A MERTK MEST METRNL MFAP4 MFGE8 MICU3 MID1IP1 MILR1 MIMS2 MISP3 MKNK1 MLKL MLLT1 MMP11 MMP12 MMP15 MMP7 MMP9 MNDA MORN3 MPEG1 MRC1 MRC2 MRGPRF MS4A4A MS4A6A MS4A7 MSR1 MSX2 MTMR4 MTSS1 MTURN MUC15 MUCL1 MX2 MYL9 MYLK MYO1F MYO1G MYO5A MYORG MYT1 MZB1 NAIP NAMPT NARF NCCRP1 NCEH1 NCF1 NCF2 NCF4 NCKAP1L NDN NECTIN3 NEDD4L NEK11 NES NEURL1 NFAM1 NFATC2 NFE2 NFE2L3 NFIA NFIB NFKBIE NHERF2 NIBAN1 NID1 NID2 NINJ1 NIPAL1 NKAIN4 NKG7 NNMT NOS3 NPDC1 NPFFR2 NPLOC4 NPR1 NR1H3 NR2F1 NR4A2 NR4A3 NRP1 NRP2 NT5DC2 NT5E NTN4 NXN OBSCN ODAPH OGFRL1 OGN OLAH OLFML1 OLFML2B OLFML3 OMD OSBP2 OSCAR OSM OSMR OSR1 OTOA OTUB2 OTULINL OVOL1 P2RX7 P2RY14 P2RY6 PAEP PAGE4 PALMD PAMR1 PAPSS2 PAQR7 PARM1 PARVB PARVG PBX3 PCBP3 PCDH1 PCDH10 PCDH12 PCDH18 PCGF5 PCP4 PDGFRA PDGFRB PDGFRL PDLIM3 PDLIM4 PDPN PEAK1 PECAM1 PEG10 PEMT PFKFB3 PGAM2 PGBD5 PGCKA1 PGR PHACTR2 PHF19 PHF7 PHLDA1 PHLDB1 PHOSPHO1 PHYHIP PHYHIPL PIAS2 PIGQ PIK3AP1 PIK3C2A PIK3CD PIK3R1 PIK3R5 PILRA PIM2 PIR PITX1 PITX2 PKLR PLA2G15 PLAAT4 PLAC1 PLAC9 PLAGL1 PLAT PLCB2 PLCD1 PLCG2 PLD4 PLEK PLEK2 PLEKHA6 PLEKHH2 PLEKHO1 PLEKHO2 PLP1 PLPP1 PLSCR4 PLXDC2 PLXNC1 PMAIP1 PMP22 PNP PODN PORCN POU2F2 POU2F3 PPP1R14A PPP1R14C PPP1R9B PPP3R2 PRAM1 PRDM1 PREX1 PRICKLE2 PRKACB PRKCB PRKCD PRM1 PRM2 PROS1 PRPS2 PRRX1 PRSS23 PSCA PSD3 PSG11 PSG4 PSG6 PSG7 PSG8 PSTPIP1 PTAFR PTGER4 PTGS1 PTGS2 PTPN13 PTPN18 PTPRC PTPRJ PTPRK PTPRN2 PTPRO QPCT RAB32 RAB3IL1 RAB42 RAC2 RAMP1 RAMP2 RAP1GAP RARB RARRES2 RASD1 RASGEF1B RASGRP3 RASSF4 RASSF5 RBMS3 RBP1 RBP7 RCN3 RCSD1 RETN RETREG1 REV3L RFESD RFLNB RGL1 RGS1 RGS19 RGS6 RHAG RHBDF2 RHCE RHD RHOBTB1 RHOBTB3 RIN2 RIN3 RIPOR2 RIPOR3 RMDN3 RNASE1 RNASE4 RNASE6 RNF130 ROPN1L RORA RPL10L RPP25 RPS6KA2 RRAD RRAGD RRM2 RSPO2 RSPO3 RTN4RL2 RUBCNL RUNX1T1 RYBP RYR1 S100A16 S100A7 S100A8 SAA1 SACK1A SACK1D SAMD9L SAMHD1 SAMSN1 SASH3 SCAMP5 SCARA5 SCIMP SCN1B SCN7A SCN9A SCNN1B SCPEP1 SDC2 SDS SDSL SECISBP2L SELENBP1 SELENOP SELL SELPLG SEMA3B SEMA3C SEMA4A SEMA4D SEMA5A SEMA6A SERPINA1 SERPINB2 SERPINE1 SERPINE2 SERPINF1 SERPING1 SEZ6L2 SFRP4 SH2B3 SH2D5 SH3BGRL SH3BP2 SIAH1 SIGLEC1 SIGLEC9 SIRPA SLA SLAMF7 SLAMF8 SLC11A1 SLC12A7 SLC12A8 SLC13A3 SLC13A4 SLC16A10 SLC16A12 SLC17A9 SLC19A1 SLC19A2 SLC19A3 SLC1A2 SLC1A4 SLC1A6 SLC22A11 SLC22A3 SLC22A4 SLC25A21 SLC25A37 SLC26A2 SLC26A7 SLC27A2 SLC28A2 SLC2A11 SLC2A12 SLC30A10 SLC30A2 SLC37A2 SLC38A5 SLC38A7 SLC40A1 SLC43A1 SLC4A1 SLC52A1 SLC52A3 SLC6A4 SLC7A7 SLC8A1 SLC9A7 SLC9A9 SLCO2A1 SLCO2B1 SLIT2 SLPI SMAGP SMCP SMIM1 SMIM3 SMOC2 SMPDL3B SNAI2 SNCA SNCAIP SNTB1 SNX20 SNX21 SNX22 SOD3 SORL1 SPANXN5 SPARCL1 SPATA4 SPATS1 SPESP1 SPHK1 SPI1 SPINK2 SPN SPOCD1 SPOCK1 SPON1 SPP1 SPRED1 SPRR2D SPRR2G SPTA1 SPTB SPTLC3 SQOR SRPX SSH1 SSPN SSX2IP ST14 ST3GAL4 ST3GAL5 ST6GAL1 ST6GALNAC1 STAB1 STAT5A STC1 STEAP4 STING1 STON2 STRA6 STRADB STXBP6 SULF2 SULT1A1 SUSD3 SUSD6 SVEP1 SYCE1 SYK SYNGR1 SYNGR3 SYNPO2 SYT7 TAC3 TACC2 TAGAP TAGLN TAL1 TBC1D10C TBC1D2 TBL1X TBX3 TBXAS1 TCAF1 TCEAL3 TCF21 TCF4 TCL1B TCN2 TCP10L TCP11 TEAD4 TENT5C TEP1 TESC TF TFEC TFR2 TFRC TGFB1I1 TGFB3 TGM2 THBS1 THBS2 THEMIS2 THSD7A THY1 TIMD4 TIPE2 TLCD4 TLR1 TLR2 TLR3 TLR4 TLR7 TLR8 TM6SF1 TMC8 TMEM106A TMEM119 TMEM125 TMEM131L TMEM144 TMEM176A TMEM176B TMEM204 TMEM273 TMEM37 TMEM40 TMEM51 TMEM74B TMEM86A TMEM88 TMEM98 TMIGD3 TMOD1 TMSB15A TMSB15B TMT1B TNF TNFRSF11A TNFRSF14 TNFRSF1B TNFSF12 TNFSF13B TNFSF14 TNFSF8 TNNT2 TNP1 TNS1 TOR4A TPPP3 TREM1 TREM2 TREML2 TRIM10 TRIM40 TRIM47 TRIM55 TRIM64B TRIM65 TRPC4 TRPV2 TRPV6 TSACC TSHZ1 TSHZ2 TSPAN32 TSPAN33 TSPAN5 TSPAN7 TTR TTYH1 TUBA3C TUBA3D TUBA3E TUBA4A TUBB1 UACA UAP1L1 UBAC1 UBASH3B UCP2 ULK4 UNC93B1 UPK1B UROD UROS USF2 USP2 USP36 VAC14 VAMP5 VASH1 VASN VAV1 VCAM1 VCAN VSIG4 VSNL1 VSTM4 VTN WAS WDFY4 WDR91 WFDC1 WNT2 WT1 WWP1 XK ZBTB20 ZC2HC1C ZEB1 ZEB2 ZFP36L2 ZMIZ1 ZNF385A ZNF438 ZNF516 ZNF750 ZPBP ZSWIM6

Column: 41422_2018_66_MOESM11_ESM.xlsx-transcriptional_factor-Table_S2_Key_TFs_regulating_CTB_differentiation
Caption: induce its fusion with a cell that did not express Syncytin-2 (Supplementary information, Movie **S2**)  Supplementary information, Table S2
Genes (186): AFF1 ARID1A ARID1B ARID3A ARID4A ASCL2 BAZ2B BCL6 BHLHE41 BMAL1 CARF CEBPG CERS5 CIZ1 CREBL2 DLX4 DLX5 DLX6 DMTF1 DNAJC1 ELF5 ETV3 ETV4 ETV5 FOSB FOXJ2 FOXN2 FOXO3 FOXO4 GATA2 GATAD2B GRHL3 GTF2I GTF2IRD2 HBP1 HES1 HES4 HMGA1 HOXB2 HSF2 ID1 ID2 ID3 IRF1 IRF6 IRF7 IRF9 ISL1 KDM5B KLF6 KLF8 LCOR LHX2 LITAF MAX MBD2 MECP2 MEF2D MEIS1 MIER3 MLLT1 MSX2 MXD4 MYCN NFATC1 NFE2L2 NFE2L3 NFRKB NR2F2 NRF1 OSR2 PARP1 PBRM1 PBX1 PEG3 PPARG PURA PURB RFX2 RFX6 RLF RUNX1 SETDB1 SIX5 SMAD4 SMAD7 SMARCC1 SNAI1 SOX14 SOX4 SP1 SP140L SP4 SREBF1 STAT1 STAT2 STAT5A TADA2B TCF7L2 TEAD2 TFCP2L1 TFDP2 TFE3 THAP8 THAP9 TP63 TWIST1 XBP1 YBX3 ZBED6 ZBTB1 ZBTB14 ZBTB17 ZBTB18 ZBTB2 ZBTB24 ZBTB4 ZBTB45 ZFP57 ZFP62 ZFP64 ZNF100 ZNF101 ZNF114 ZNF117 ZNF12 ZNF124 ZNF136 ZNF140 ZNF160 ZNF211 ZNF215 ZNF227 ZNF23 ZNF232 ZNF239 ZNF24 ZNF264 ZNF267 ZNF282 ZNF292 ZNF322 ZNF354B ZNF397 ZNF407 ZNF410 ZNF415 ZNF429 ZNF431 ZNF432 ZNF449 ZNF461 ZNF468 ZNF473 ZNF480 ZNF486 ZNF507 ZNF525 ZNF526 ZNF528 ZNF555 ZNF557 ZNF559 ZNF562 ZNF564 ZNF57 ZNF570 ZNF578 ZNF611 ZNF623 ZNF649 ZNF668 ZNF691 ZNF707 ZNF708 ZNF721 ZNF791 ZNF799 ZNF805 ZNF813 ZNF816 ZNF841 ZNF880 ZNF91 ZSCAN2 ZXDC
